Source: Rummagene, which extracts columns of genes from supplementary tables. Genes are given as human symbols even where the study used another organism, and not in the table's order.

Genes (1626): BDH1, HGSNAT, CNTN1, SLAIN2, PRPSAP1, CYB5R1, STOM, ARF5, NAA25, SLC7A5, YIPF5, SNTB1, SYNJ2, FASN, APPL1, ADD3, ALDH6A1, NIPSNAP2, ACOT9, RPS8, PRDX6, ABCD4, AOX1, NUP188, GLUD1, PRPS1, CD74, MYH9, NUP155, ALDH9A1, UQCC2, TIAL1, PSMC2, ACOT13, DCAF13, PALM2AKAP2, GSTK1, CLPP, FABP3, HMGB2, ANP32E, COXFA4, SLC9A1, TLN2, WLS, ARHGEF11, HSPA5, RBM39, RUVBL2, RANGAP1, MCM4, CRIM1, ADSS2, DYNLT3, ANXA7, GNG2, MMS19, GMPPB, TEAD1, HLA-DRB1, KIAA0513, YIF1A, WDR81, SFPQ, SUCLG1, TBC1D17, PSMC1, HINT2, SEC24D, AKR1A1, TAGLN2, PATL1, PLXNA3, STARD3NL, ABCF2, PSMD4, NTM, DHTKD1, RNH1, LRRC59, ANTXR1, CZIB, PPP1R10, STXBP3, TPM1, RPS19, RPL30, RAD23B, LMCD1, MYO1D, ACOX1, PPP1R12C, ERP44, HNRNPU, VARS1, ARIH2, P2RX4, ZNF622, NUCB2, POLR2A, KIAA0930, ACTN4, CACYBP, TMOD1, TIPRL, CCNDBP1, EIF4A2, OPTN, PRMT5, MAP2K2, FNBP1L, CNN2, MECR, MOXD1, MYDGF, MAN1B1, CCT7, DMKN, SNX6, HIP1, FKBP7, ACOT1, MPZL1, SLC7A1, PROS1, APOE, ALDH3A2, EEA1, FXR1, ITGB5, SEPTIN2, PDLIM4, VPS13C, SRSF6, PODXL, MICAL1, NDUFS7, PPAT, UAP1, COPS2, CRELD1, NEK1, ATP5MK, RDX, KPNB1, PTER, CCDC9B, GBA1, ZFYVE21, HMOX1, NDUFV2, EIF2S1, CYRIB, NR3C1, SMC1A, NSMAF, CNOT10, CRYZ, GORASP2, C3, MTX2, VCP, MRPS31, TJP1, CDC42EP1, ARSA, EIF4B, CHTOP, TP53I3, ACP2, STX17, MRPS9, AKR1B1, CBL, AGA, ATP6V1C1, CDK1, STX7, PAK4, PSMD1, PPP2CB, TMX1, GAS6, MMUT, UBE2M, RRAGB, PFKP, BRK1, SRSF3, SSR4, APP, PLPP1, POLR2L, HNRNPLL, NCAPG, MYO6, PSME4, HDAC7, COTL1, GNS, PGRMC1, PLIN2, STEAP2, CAP2, LOXL2, CPM, CYCS, EPHX1, HSPD1, MGARP, PPP1CB, IL6ST, SPARC, MRPS18B, NUDC, PCDHGA10, LPXN, FAM114A2, SH2D4A, TIMP3, AKR1B10, MACROH2A2, GNPDA2, EIF2S2, SLC38A12, LMBRD1, AFP, HYOU1, RAB27A, ITIH3, PRKG2, OPA1, SYVN1, TPD52L2, MMAB, NUMB, GOLGA3, UBR1, DBI, IQGAP1, PHB2, B4GAT1, CHMP4A, NFASC, SLC8A1, MPI, ACADVL, FCGRT, GNAI3, DHCR7, MXRA5, CISD1, ANXA11, CCT5, ITPRID2, ESYT1, MACROD1, TPMT, TRPV2, RNF13, MYOF, FGFR1, HSDL2, RBFOX2, CAVIN3, ATP5PB, ADAM9, LSM14A, MPRIP, TUBA4A, PDHX, EEF1D, NAA50, PSMD9, CD46, CLN3, RPL27, LAMA2, MAPT, TACO1, COPS6, QSOX1, ATP5MJ, VAMP7, ACTL6A, ACOX2, AP2A1, PNPLA6, PHYHD1, PDLIM5, SEC13, OSBPL3, CCN2, IDI1, FAM120A, P4HB, PRMT1, MEAK7, RAB7A, ARL8B, FUS, PEBP1, TJP2, MACF1, XPO7, DPM3, FGF2, YAP1, RPL24, GPR137B, IPO7, RABL3, ALDH7A1, RIPK2, PARVA, MYADM, ATP2A2, ANKRD28, ITGA2, ATP6V0D1, BAG6, UBAP2L, NDUFS6, PPP1R3G, TRA2A, PABPC1, TXNRD2, PLIN3, SLIT3, METTL9, MACROH2A1, PFKFB2, COPZ1, COL14A1, ILF3, VTI1B, ACAT1, MLEC, NCLN, RPS24, ELOB, TUBA3E, NUP98, STK38L, SNX18, RAN, LAMP2, CCPG1, S100A16, RBMS1, COX6B1, RTF1, ABHD2, DHFR, MPDZ, ACAP2, MYO1B, EIF2A, TNC, GNAI2, ATP5PF, XPO1, PTPN11, ATIC, NT5C3B, ALDH2, NDUFB8, PGK2, RPS6, HAX1, BET1L, RUFY1, PIK3R1, CCT2, LOC102724023, CBFB, SLC2A6, NDUFB3, SNRPD3, GLT8D2, PCBP2, DCP1A, CD151, QSOX2, CNOT11, ITM2C, COLEC12, PON2, CYP27A1, AK2, LIMS1, ST13, TMBIM1, TBC1D9B, GOLPH3L, BMP2K, PPP2R5E, WDR1, OGN, GSTM1, MPST, MYO10, SDCBP, UBE3C, UQCRQ, ALCAM, LIG3, SRM, IMPA1, LAMP1, EIF3F, LRRFIP2, NOLC1, HMGCS1, PCBP1, GSTP1, MECP2, SLC16A6, MRPL43, CALD1, C11orf58, TIMM50, MVK, UBE2N, PTPN12, CRAT, DNAJC3, GOT2, MFGE8, ZC3H4, CAPN2, RFTN1, SOD3, LNPK, DIABLO, PDLIM1, CERS5, CIP2A, LONP1, DUSP3, TM7SF3, DLD, PTS, PACS2, USP7, SFRP1, UGP2, PSMA7, SRPX, KCTD10, HEXA, ECHS1, RPSA, TCAF1, SNX5, LRCH3, SERINC3, CSRP2, RPS3, SCAMP1, AGFG1, EHBP1, GTF2B, PTTG1IP, F8A1, CTSA, COL2A1, DPP7, STAT2, FUBP1, TRIM38, EPHB3, AKT1S1, HBD, CSTF3, MGLL, NUP54, AK3, JPT2, BLOC1S2, GGH, AP1S2, PODN, OS9, RANBP1, RARS1, DCLK1, TAF15, A2M, FKBP5, ANO10, GULP1, SEC61B, HNRNPDL, BCAR1, PCNA, ALDH1A3, PIR, EEF2, CALR, ILK, DCXR, CDKN2A, RPS14, TAGLN, DEGS1, UBXN4, HMGN3, MSMO1, SNRNP200, STX4, ILF2, SV2A, PEPD, SERPINB2, NRP1, SAMHD1, PLBD2, LTA4H, SURF4, PPM1G, SEPTIN10, SBDS, CBX5, ATP13A1, HSPE1, MTRES1, GALNS, RPL31, ADPRS, SLC16A2, RBM26, SEC31A, CYB5A, HSD17B4, RCC2, LLGL1, COL4A2, SH3PXD2B, SEC22B, TNRC6B, LAMTOR5, TALDO1, MFSD1, NFS1, ALDH3A1, ADI1, SERPINE2, UBE2K, SEPHS2, CD59, FHIP2A, PRKAR1A, PPP1R18, RPLP1, ARL2BP, PPL, G3BP2, ASCC3, BCS1L, YWHAG, CLYBL, TGFBR3, HNRNPA1, IARS2, SLC6A15, PDLIM2, MAGI1, ECHDC3, TNPO3, GALK1, FDPS, TAX1BP3, GNB2, RRAS, CORO1C, GNPNAT1, ELOC, DDOST, PLA2G15, ATP5MG, RARRES2, OSTF1, MINPP1, RAI14, SNRNP40, PKM, PRCP, UBAP2, NARS2, MATR3, POLR2C, GALNT6, ITIH2, ALDOC, RBM3, TRAPPC1, ITGA11, DDB1, GLMP, COASY, SYAP1, BBS1, GAPDH, GABARAPL1, ASAH1, SPATA20, MBOAT7, CPQ, PTGR2, PIEZO1, ADD1, CRKL, PLCB4, ACKR4, ISCA2, SEC61G, EPB41, HLA-B, NDUFC1, TMEM200A, H1-10, SGSH, CRABP2, UQCRC2, STBD1, DCN, MMP1, WIPF2, CDC50A, TIMM9, DDAH2, PRSS23, GOLM1, PTK7, LASP1, PALLD, CYSTM1, ETFB, UBL3, MRPS23, STT3A, C1GALT1C1, HSP90B1, CCS, RPRD1B, SLC15A4, TPBG, KCTD12, DOHH, HDDC2, ATP1A1, ZYX, MAT2A, AK5, ALG1, HIKESHI, SERPINB9, CAPG, SQSTM1, APH1A, AK1, DBN1, PCYOX1, TBC1D4, TPPP3, EDF1, SUN1, CSPG4, ASL, SERPINC1, DNAJC5, POR, OXSM, MRGPRF, CKAP5, PLRG1, SUMF1, NPC1, MYL9, CD36, ENAH, TCOF1, DNAJA1, ILKAP, BCL7C, DDX17, MAPK1, GOLGA4, APPL2, PAFAH1B1, ATP5F1A, PTGES, NOL11, TNFRSF11B, DDX21, MMP14, NUCLEOLIN, YIF1B, CLCC1, RPL18A, RAB33B, HNMT, F2, ABHD10, UBE2G2, DNAJC9, QPRT, TPST1, NDUFB5, FRAS1, CTSZ, CALU, COL12A1, MBNL1, LAMTOR1, MCM6, SGCB, GSR, PEX11B, GPC4, ARHGDIA, FRRS1, FAM114A1, NDUFV3, YBX1, NARS1, DCK, NUMA1, WDR77, AHSG, HSP90AA1, EGLN1, CLSTN1, SCCPDH, ITSN2, LOX, NEFL, CFL2, IQGAP2, SERPINF1, MAP2K1, SNX17, TSPAN14, SLC46A1, ERP29, SH3BGRL, RPS21, CLIC1, CASP8, TOP2B, CRISPLD2, OARD1, RBBP4, MTMR9, CALB2, STRN3, MBD2, ALYREF, FRMD6, ATG3, ABLIM3, EIF4A3, UBQLN1, ALDH1A2, NPC2, COA7, PEA15, HUWE1, RAP1GDS1, BCAT1, NEGR1, CTNND1, CYP7B1, TRAM2, TPT1, TMEM9B, LMNB1, CNOT9, GARS1, HNRNPM, PCBD1, SGCD, PMPCB, APOA1, MRPS24, TRIP10, MRPL57, HNRNPUL2, PALS1, TGFBI, HSPB6, RBBP6, CAP1, DPP4, NME3, COL5A1, HNRNPR, PGAP6, NIBAN1, PIK3C2A, IMMT, G3BP1, MYBBP1A, CLCN5, RANBP2, SMC2, ANGPTL4, PRPF4, MXRA8, H6PD, SSRP1, NHLRC3, ERH, COPG1, NUDT21, JPT1, RPL19, TWF2, RAB11FIP5, CFL1, FN3K, RPS3A, EMC7, TXNRD1, COPA, RAB23, AKAP9, SMTN, RPS25, PPIA, HDHD2, PLTP, PI4K2A, QARS1, MRPS28, CIAPIN1, SRI, TIMP1, MAPKAPK3, SMARCC2, C1orf174, PRKAR2B, DNM1L, ACTA2, HEXIM1, C11orf68, FAH, ZPR1, LMOD1, INPPL1, SOD2, PSMB2, AKR7A2, SEMA3C, ITGB3, HMGB1, SPOCK1, STS, NUDCD1, DSEL, ARL6IP5, FKBP11, GNB1, GIPC1, FMOD, GABARAPL2, MMP2, SKIC8, FAM20B, NQO1, ME1, VMA22, ZDHHC20, KPNA6, FHL2, PTBP1, HNRNPH2, PTX3, SLC29A1, GFPT2, SF3A2, FKBP2, PHGDH, DYNLRB1, SLC30A9, BLVRB, SRSF11, GSDME, SYNCRIP, VAMP2, RPL23, CRIP2, STOML2, YARS1, CLN5, NDUFS4, SLC11A2, COLGALT1, SMARCE1, CNOT1, COPS5, KANK2, BROX, CD82, SNX9, TUBB4B, TXNDC17, FLNC, SCAMP4, VCL, GCSH, PPFIBP1, ACSL4, FLRT2, ACYP2, PLIN4, DDX39A, EEF1A1, HADHA, PPP2R5D, RIDA, GGA2, PXN, CA12, MCCC2, PRDX2, MRPL34, STAT1, FYCO1, IDH1, FEN1, FABP4, FBL, ARL2, SH3BP4, ICAM1, PRP4K, RPL15, RPS11, CLTB, CSNK1E, GEMIN4, ACO2, RRBP1, UPF1, HNRNPUL1, STRAP, NT5DC1, FBXO30, EEF1B2, RPL14, ACO1, TGFB1, LIMA1, HSPA1L, ADIRF, ARFGAP1, HGFAC, GPX4, SELENOT, CPSF6, PAICS, STRIP1, ALPL, MYL12A, AFDN, PYCR1, ARCN1, SNX29, PCCB, SAFB, SUMO3, SDF2L1, IGFBP7, CANX, PLEC, HLA-DRA, TMEM9, AUH, HIBADH, ALDH1L2, PCDHB8, DCTN1, CTSC, AHNAK2, BACE1, SPG7, GFM1, SULF1, EIF3E, DDR2, RPL23A, POSTN, ITGB1, SMIM20, RARS2, NRDC, HADHB, GALNT2, PRPF8, CTNNBL1, CD2BP2, NACA, VPS37C, ATP1B1, MAN2B2, CYB5R3, RDH13, NDUFS3, NME2, SSR1, BLOC1S4, PRRC1, FGB, MTAP, MAT2B, DDX3X, VAT1, ACSL3, LRRC15, ERMP1, USP9X, KTN1, UGDH, MRPL45, S100A3, FBXO7, F5, EDC4, EZR, STEAP3, FDXR, RHOC, RAB4B, TUBGCP2, CD9, EIF2S3, XRCC5, LIPA, FLII, FZD2, RCOR3, YWHAH, ADH1C, FLOT2, KIF13B, TMED2, PPP6R3, NOC2L, SCRN2, TPCN1, ELAC2, SYPL1, THRAP3, TOLLIP, MFF, AP1M1, SFXN3, TAPBP, PELO, SFXN1, CKS2, CTTN, NSUN2, PSMA4, GLG1, SRP19, CTSK, PRXL2A, C4A, NUCKS1, STAU1, SYNPO2, NFKB1, HMGA2, PITPNC1, CCDC80, GOLPH3, HTRA1, UBR4, IRS2, LPCAT2, LGALS3BP, CRK, IL1R1, TP53RK, PBXIP1, EDIL3, MDH2, POLR2B, SEC23A, GAA, SLC27A1, NAPRT, APEH, CNN3, B2M, STAG2, TIMM10, MME, CCT8, SCIN, JMJD6, YY1, PYCR2, NADK2, RBMX, COX7A2, AKR1C1, PCDHGB2, CLCN3, LEPR, COL6A3, BSG, P4HA1, CLIC3, SGCE, LRCH1, HNRNPL, TK2, MGAT2, MFSD8, ISOC2, LSM7, UFM1, SRA1, NDUFA10, NEU1, PREP, RGN, MCM5, HSD17B14, SLC25A1, CTSD, PAK2, HGF, EXOC5, SLC16A1, AKR1C3, RBM10, EIF3J, BUB3, SUGP2, ACP5, RPL21, EXOC3, PZP, SPECC1L, PLCD1, APCDD1, SRP68, ERLEC1, ABCE1, EPRS1, GDF15, SDC2, JAM3, CERS2, RBM14, SLC25A3, EVI2B, RRM1, LHPP, PLXND1, HERC4, PGLS, EBP, NQO2, CLNS1A, GPATCH8, GPC1, DRAM2, KPNA3, DDX54, CAMK1D, SARNP, SERPINB8, NCSTN, NDUFB10, LETM1, RPN2, CPT2, HNRNPH1, CAT, FKBP10, CMC1, HM13, MTREX, TPM2, PSG5, EIF4EBP1, SCLY, TMEM106B, GYG1, CCDC9, NDUFA8, OSBPL2, SNAP29, SCARB1, ADPRH, SLC1A5, COPB2, NDUFA3, CHMP2A, FARS2, MRPL30, ETFA, TMEM192, ATP5F1B, LUZP1, NDUFA7, HEXB, PGRMC2, SPC24, ENPP1, PHYH, SUGT1, MTHFD1, G6PD, PTK2, STX18, MAOA, PGD, RPLP0, TBL3, SNRPA, GOLIM4, STMN2, PALS2, GCLM, FNDC3B, GSTM2, MAP4K5, MRPL18, MAP7D1, CEBPB, SLC7A14, SUB1, NUP62, CYB561A3, RBBP7, TOX4, BACC1, BAG2, CTHRC1, REPS1, XPC, QKI, PRPF40A, SUCLG2, MAP4K4, FAM180A, TMEM119, WDR44, CLIC6, BDH2, UQCRC1, VWA5A, APOD, KIAA0319L, SHFL, MCM3, ECHDC1, GDI1, ISG15, GIGYF2, ATG4C, ACBD3, SERPINH1, COX6A1, DCTN2, WASHC2A, MAN2B1, ATP6V1E1, C1GALT1, SLC4A7, ITGA8, TTYH3, SEMA7A, C1QTNF5, LAMTOR3, DCAF8, LRRC20, SPPL2A, SRP54, HSCB, ARHGEF7, NT5C2, MTIF3, IGF2R, NNT, PDSS2, PDLIM7, MPHOSPH10, PIP4P1, FN1, COX20, PEX19, MREG, CLGN, RBP1, ZC3H7B, IDH3A, PGM5, CCAR2, TMT1A, DYNC1LI1, PIP4P2, CSRP1, SMPDL3A, TRIM32, ARSB, PRDX3, IGF2BP3, SIDT2, CHMP1B, B3GLCT, HEBP1, ACBD5, PGM3, CD109, RPS23, PFN2, NDUFA2, PDF, LTBP2, TOP2A, COX5A, COL8A1, EPB41L2, CDK9, TUFM, RNF181, PLXDC2, ACOT7, EEF1G, SQOR, MYO18A, FBLN2, PPP1R7, ABCA6, H1-5, CLTA, IL13RA2, SCD, CLCN6, SNCA, BIN1, SPATS2L, DLAT, CCAR1, PHF5A, COX6C, EIPR1, CLIC4, TOR1A, CYB5B, DAZAP1, C15orf40, GSK3A, ABI3BP, NUP107, HADH, ITFG1, MRPL47, RABGGTA, EIF4G2, YBX3, IGFBP5, INA, AKR1C2, CNOT12, ENOSF1, LMO7, SEPSECS, MRPS17, BASP1, HNRNPA3, CLTC, OLA1, SPR, MRPL11, AIMP1, CGGBP1, RPL10, SGTB, SLC6A6, ARMC9, MRPL10, CMPK1, VASP, TRIR, TM7SF2, HMGN1, CNBP, CD248, PSMD14, FAP, GART, NECTIN3, FUCA1, KPNA2, CCNH, EIF5, NHERF2, TUBB6, GNG11, MANF, XPNPEP3, CLPTM1L, NDE1, PITPNA, OXR1, SUN2, DECR1, SF3B5, CUL4B, NONO, IVL, SH3BP5L, AP1B1, CLCN7, ACTN1, DPP9, ADK, REEP3, GUSB, LUC7L3, SCO2, CHORDC1, PDGFRB, LRRN4CL, EFEMP2, RAB42, ACAD9, NDUFB9, HSPH1, NOL6, MIX23, NHERF1, RPL22, CPD, TANGO2, TTC8, RSU1, STX12, TMED3, STAT6, MLST8, RIN1, ITGAV, TMEM165, P4HA2, SLC25A12, IGFBP4, ATP2B1, APLP2, ACTR2, GPX1, NDUFC2, TUBB2A, CSTF2, SF3A1, DDX5, TMPO, SFRP2, MSRA, ARL8A, ACAT2, GHDC, MSRB3, EIF3C, OSBP, NT5DC3, CASP3, COPB1, GADD45GIP1, SEC24C, MCM7, TGM2, ETFDH, ORMDL1, SLC16A3, TPP1, FLNA, ACADSB, MT-CO2, PCYT2, GFPT1, CEMIP, LTF, SPON1, SLC44A1, COPE, ROR1, BZW1, SRP14, PICALM, BTF3, SLC17A5, THOC5, TSPAN9, EIF3B, ACTR3, BCL2L1, RBM27, SEPTIN3, NDUFB11, CYGB, PHB1, EIF4EBP2, BNIP3L, LYRM4, RBM25, YWHAQ, ARMCX2, IPO5, PIK3C3, RPL12, COX7A1, IFNGR1, SELENOS, SNU13, AMDHD2, MTHFD1L, ENO1, SDC1, IFT122, KLC2, PLD3, GINM1, TNFAIP8, GNA11, SDR39U1, TEX264, BBS7, TOR1B, PLEKHB2, VTN, TES, DAB2, ACAD10, MAP2K3, IRGQ, SDHB, CNST, DSP, CDK6, AKAP8, CEBPZ, PRELP, ROCK2, AIFM1, PTGS1, CLIC2, PSME2, SMS, TPM3, SLC25A24, CTNNB1, AMPD3, SDHA, MSN, NCEH1, TUBA1B, LEO1, PPP3CA, MPC2, PFDN5, RNF123, HNRNPK, MAPRE1, RPL29, NPTN, NUP50, RTCB, POGLUT3, SRP72, RELA, DAGLB, SCARB2, HSPB7, DHCR24, DPYD, NCAPD2, TUBG1, DDX1, KHDRBS1, PLXDC1, ACSS3, EIF4E, CHP1, EFHD2, NPR2, NEK9, SH3GL1, RPS20, ADO, RND3, SELENBP1, PAWR, SACS, GJA1, PPP4R3A, ADAM10, EIF4A1, SLC38A10, ZFYVE19, ATP6V1G1, RACK1, PMM2, FBLN1, PLS3, MAP1LC3B2, ATP2B4, PLOD3, HLA-DRB5, ECH1, FHL3, NUP85, ELAVL1, IBA57, PDHB, ADH1B, RNF40
Column: ao4c05852_si_001.xlsx-Cell_lysate_fraction_DDA-Supplemenraty_Data_1

Genes (1078): PPIL3, CRYZ, SOD2, CHST11, MMUT, MYO1D, STEAP2, ALYREF, AP2M1, PSG1, NENF, KRT1, AOX1, MET, SERPING1, CKS2, LDHB, CARM1, APMAP, RHOG, RMDN1, CAST, ARL6IP5, PROS1, MFAP4, CCN3, TBCD, MCAM, GABARAPL2, ATP5PD, WDR12, CHMP2A, ACE, ITGA5, ECI1, CD59, EIF2B1, PTK7, FRMD6, EIF3C, PRRT3, C11orf68, DHCR24, FIBIN, CAT, LTA4H, VIT, TPT1, COMMD9, ETFB, PLEC, HMCN1, ACAP2, LAMP2, AKR1C3, GSS, PSMD5, ENG, DBT, TNC, ACOT1, SQOR, PLPP1, TMEM263, RPL4, LAMTOR5, DNAJC8, SPARCL1, STC1, ADA, FXN, CHKB, SCUBE3, SF3B3, CDH13, DPP4, IARS2, TOR1B, UBE2R2, TPM1, MYL12A, APOD, AP2A2, PSMB4, COX6B1, GAS1, CTSC, PDCD6IP, RAB3GAP2, GPC6, SERPINA7, SYNPO2, FGFR1, ACTR2, ANGPT1, RNH1, RAD23B, CANX, GJA1, WARS1, AMY2A, PDLIM5, GSTP1, YWHAQ, CCT5, PNPO, CD81, UCHL3, TGFBR3, BTD, BANF1, ABHD14A-ACY1, LAMC1, ACTR10, SEPTIN2, PSME2, CD82, PPIF, CD276, ARPC2, CD55, RPS5, IDI1, TMEM43, UGP2, SVEP1, PYGB, LONP1, PAFAH1B1, INHBB, NPM1, EPS15, PTPRU, NDNF, PRKACA, PGD, SNRPB2, PDLIM1, PGLS, CST3, ECM1, COL6A3, OGN, ULBP2, RDX, PSMB6, PRKCSH, HMGN4, DNPH1, PLTP, VPS26B, NUDT1, ECHDC1, LOXL2, RECK, FASN, CNOT1, IPO5, PLBD2, RSPO3, ARPC5L, MVP, PPP6C, GNPDA1, G6PD, EIF3E, NPTX1, GOT1, FRAS1, HLA-DRB1, PTRHD1, SGTB, ABCF1, PRDX2, NQO1, GSDME, HABP4, GNAI2, KYAT3, AKR7A2, POSTN, CCN5, THOP1, MMAB, ACADVL, MXRA7, RAC1, LRRC15, CAVIN1, PDGFRB, LAMTOR4, TNFRSF11B, PDCD6, TPBG, GSN, MOB1B, LTBP4, TAGLN, ASL, CPNE3, ACLY, IL6ST, TGFBI, NLGN2, LFNG, B4GAT1, RBBP4, HMOX1, PSMB3, GPS1, ACAT2, MMP19, SLIT3, WFS1, QDPR, PALM2AKAP2, LGALS3, EIF3F, HGFAC, OSMR, PDLIM2, TIMM50, SBSN, IST1, CKAP4, HINT2, SEMA7A, TRAP1, C1QTNF5, DDT, EIF4EBP1, CPE, GPX3, DHCR7, AKR1A1, AKR1B1, RAP1A, CAPN1, PTGIS, PRDX6, PFN2, PRCP, IGFBP7, OAT, FABP4, AGT, DST, MYO1C, EFHD2, LGALS1, GDF11, EXOC1, DPYSL3, ITGAV, MAN2B1, MOXD1, IL1R1, SFRP2, SPTBN1, ARF4, GSTT1, TSPAN3, ACAN, GINM1, PIK3IP1, TUFM, SRM, NMT1, STAM2, IMPDH2, SIAE, AHCYL2, ATIC, TOR1AIP2, HSD17B12, CP, VAT1L, SERPIND1, DNAJC10, CHCHD3, TSLIG3A, PCSK1N, NUCLEOLIN, LMAN2, RSU1, KANK2, COPS4, RBBP9, SDC2, ACP2, MYL9, BOLA2B, RIDA, LAMA4, TYMP, GREM1, APOL2, OPA1, NUDT16, UFL1, PAM, XG, CALU, BPNT1, C4A, XRCC5, RPL6, PRDX5, CCT3, VASP, IGF2R, CTSZ, LRPPRC, SCFD1, ARHGAP18, SRP14, APOE, AHNAK, PRUNE2, PRSS23, PLIN4, STOM, SCPEP1, LAMA2, ETHE1, ACAA2, HADHA, ME1, ISG15, CD99L2, RPL21, CCT2, GSTK1, AP2B1, AK3, NAGA, XPNPEP1, PSME1, YWHAB, KRT5, LGALS3BP, PCNA, LYPLAL1, UBQLN2, PDCD5, EMILIN1, RPS18, GOLM1, BICD2, DPYD, TTC38, TMEM47, AOC3, CS, NPTX2, SRI, IL4I1, AK1, HDLBP, STX3, HMGB1, SERPINF2, HGF, PSMA2, GNPTG, PRDX3, SUCLG2, NUCKS1, REXO2, EIF4H, DLST, IGFBP2, CMBL, PCDHGB2, PTPRS, RPL23A, SUPT5H, ANGPTL4, USO1, GNAS, GNS, HK1, COMP, SEPTIN11, LAP3, TCN2, MAN2B2, ERP29, PHYHD1, SPTAN1, TFPI, RRAGC, HMGA2, B4GALT5, ARHGDIA, SPECC1, UBB, MARCKSL1, RAP2B, RAB13, MRI1, ETFA, NRBP1, CST6, FARSA, APP, UBE2I, ADD3, SLIT2, TOLLIP, CHID1, FABP5, DNMT1, CUL3, GSR, PSMC5, FHL2, FAM3C, MAPK3, GNPDA2, YKT6, NSF, TPM2, TKT, PCSK5, STC2, AMDHD2, FAF1, AKR1C2, CAP2, LEP, COL6A1, WIPI1, GSTO1, FAS, FHL3, TMPO, COPS5, LDHA, FAT1, FAM114A1, LAMTOR3, GLUL, TXNDC9, VAPA, ATP6AP2, BLVRA, PSMD3, ANP32B, FAH, RPL7, BMP2, VPS26A, DCTN2, IL1RAP, SLC44A2, BLMH, IGFBP3, TPI1, NDUFV3, COL15A1, SULF2, ENDOD1, SUB1, HAPLN3, LUC7L2, NQO2, PTPN11, UBA6, HSDL2, CTSF, ITIH4, DDRGK1, ANTXR1, EIF3G, RPL17, F3, PRKAG1, CNTNAP1, DCN, ANK2, PWP1, RPS3A, SEC22B, HEXA, RUVBL2, SMOC1, TMEM132A, EIF1, NAGK, MAT2B, EDF1, FAHD2A, BAX, PURB, ABHD10, VDAC2, CHURC1-FNTB, GDF15, NUDT19, PSMB1, KCTD12, GPNMB, CNN1, SLC7A1, PGRMC1, FABP3, GOT2, COX6C, ABCA1, ITGB3, MSN, COL12A1, MTPN, ITPA, SPOCK1, CDC37, CYB5R1, ANXA4, CD109, PSMA5, PTGDS, HNMT, SDCBP, SULF1, GSTM2, DDI2, GLS, SPON1, VPS4B, PDGFD, SEC24C, PAPPA, BASP1, FNDC1, A4GALT, LIPA, CTBS, DNAJC5, IFI30, MAMDC2, ANGPTL2, DCD, PGM1, CSTB, SNRPD3, MATN2, ACSS2, HTRA1, BLOC1S4, RPL24, ACSL4, DPYSL2, EIF5B, MXRA8, NONO, PBXIP1, CLIP1, RTN4, RNPEP, IDH2, EIF3I, SIRPA, DDX17, RGMB, SPON2, VAC14, JAM3, C1S, NIT1, LSAMP, HSPA9, PDCD1LG2, GLOD4, VEGFC, OXCT1, PCSK9, HDAC2, ELN, SELENOP, MDH1, PSMB7, ITIH2, PYM1, HADHB, CD248, JAM2, DCTN1, F11, DDX39B, LTBP2, ADAM10, CAPN2, CPSF6, PSG5, ARHGEF7, CHMP1B, NASP, DPP7, VTN, VPS13C, EIF4A2, PLCD1, LRPAP1, GLRX, NT5E, AMPD2, PRPS1, C3, MBTPS1, CYCS, STMN1, S100A6, ATL3, IL13RA2, DOHH, CTSK, RAB14, ECHS1, SYNC, MAPK14, COL1A2, CEMIP, RPL30, DPP9, KRT14, IGFBP5, APOA1, EEA1, RARRES2, TNPO1, CA12, APEH, GAPDH, GALNT16, F5, RPL23, TXNRD2, LRP1, NEK9, EFEMP2, CRYAB, MMP12, ATP5F1B, PTPN12, LANCL1, AHCY, STAT1, NPC2, IDH1, CD47, RPS11, DDR2, TUBB6, LMO7, FKBP10, CXCL12, EIF2A, FBLN1, APCDD1, PEA15, RPLP0, OMD, AFP, PODN, DPY30, WASHC4, CCS, CLIC2, CAV1, PTX3, DLAT, EIF2S2, CAPZA2, PCYT2, PRELP, SHMT2, COL7A1, MOCS2, ECH1, GALNT2, CLU, ME2, MIA3, F10, TES, LAMP1, ADAMTS5, YBX3, PLXDC2, LMNA, MMP2, SRPX, PEBP1, EZR, PARK7, PCYOX1, CNDP2, CERT1, LPXN, KRT9, PDLIM4, COLEC12, LAMB2, LAMTOR1, SFRP1, HSP90AB1, MEGF8, ATOX1, APOM, CTHRC1, HDHD3, DENR, COPG1, PTER, WBP2, AP3M1, ARF6, GALNS, CAPZB, NPTXR, IAH1, CHST14, HEBP2, AIFM1, AEBP1, SGTA, MAN1C1, DCUN1D1, INHBA, TIMM10, ACOT13, CD14, RTCA, SLC25A3, PSMB2, AARS1, CDK5RAP3, BAG6, ALCAM, LIF, YARS1, BPHL, MANF, PROCR, SLC12A4, RENBP, RAB10, GRPEL1, MAN2A1, ALDH2, DYNLRB1, EHD1, SELENBP1, TGM2, ADSL, ATP6V1C1, PRNP, HSPA1B, KRT6A, CLEC3B, SRPX2, PHB1, PLD3, SCARB2, EIF3H, C1R, TSNAX, FAHD1, ADH1C, CREG1, RPS24, ATP6V1A, ALDH18A1, ADAMTSL1, EPHX1, GCLM, RTRAF, DIABLO, HMGB2, ATRN, MMP8, PRDX1, FTL, YBX1, RCN3, EIF5A, GLB1, CARS2, DERA, CGREF1, AHSG, ALDH16A1, LPP, SERPINH1, AXL, FH, CRABP2, FLNB, NUDT5, PDGFRL, GNA11, COL6A2, QPRT, MAN1A1, FDPS, BDH2, RAB35, VAT1, C9, MDH2, TSPO, PSMD10, SLC25A24, CAPNS1, ACSL3, STRN, CALD1, PLOD3, RBP1, RAB1A, NIBAN1, ARMC10, MANBA, MVD, ADH1B, PSAP, CD46, H6PD, ANXA7, ADD1, ANTXR2, PSG9, MIX23, ADAM9, CHI3L2, BIN1, NSFL1C, ITIH1, OLFML1, PCDHGA10, EFEMP1, APOB, SERPINF1, HNRNPA2B1, ACTR3, CRK, ACTN4, JPT2, MMP3, PEPD, LTBP1, NUTF2, NIT2, EHD3, ALDH9A1, CPQ, MSRA, H1-5, SERPINC1, FIS1, ACP5, PLXNA1, RPS12, MTAP, MMP11, SERPINE1, GSTM3, AHNAK2, FSCN1, NCAM1, RPL38, CRLF1, CD36, A2M, GARS1, ENPP2, PCDHGC3, PSMA6, GNA13, ACO2, SEC23IP, PAMR1, DBI, SRXN1, YTHDF3, DDB1, ISYNA1, CLDN11, MT-CO2, CDON, SSBP1, HSP90AA1, FST, ENO1, SNTB2, ADH5, AKAP12, RBCK1, ARHGAP1, PSMC2, DECR1, HSPD1, DNAJC13, MYOF, HBD, NPEPL1, FYCO1, IDS, SNRPN, FRZB, CYBRD1, GALNT15, CBR1, EXOC5, PCBP2, ITIH5, HSPA8, EML3, ST13, SRSF1, ATG3, ATP1B3, CFD, CTSL, GLUD1, GREM2, COL16A1, RPL18A, SSC5D, SLC9A1, C5, FBLN2, BPNT2, PICALM, RAB7A, ZYX, COL14A1, UGGT1, SNX9, LAMA1, SH3BGRL, SAR1A, RPL28, HIBADH, NFS1, LOC102724023, PDLIM7, SMPD1, CLTB, COX4I1, TBCA, DMKN, NAPG, SLC38A10, SFRP4, GBA1, CAPG, UBE2S, ADAM19, DENND10, MAN1B1, BGN, GAA, FMOD, HEBP1, PTGES2, CAP1, NOMO1, SUCLG1, ACO1, EPS15L1, USP5, CPOX, SOD3, ASAH1, POR, BKGD, HLA-C, HSPA4, RRM2B, LRIG1, TRIR, AP1G1, LAMB1, SEPTIN9, FYN, LMOD1, SNED1, TIMM9, PDIA5, PPL, NAMPT, VTI1B, PDAP1, MCEE, IMMT, SNX1, CBR3, CCT7, SF3A2, BCAP31, COPA, MME, HTRA3, EMILIN2, SDF4, OLA1, RBBP7, AMPH, CTTN, PLCB4, DLD, BMPER, BLVRB, KRT2, IGSF8, PPM1F, DNASE2, PCBD1, CD9, MFGE8, HIP1, SMTN, GAS6, OCIAD1, RAB5C, AK2, CRKL, CTSD, CCT4, PRKG1, CUL1, PTPN23, NRDC, CLTC, PALLD, SELENOM, PSMD2, SPG21, COL8A1, ENAH, BTF3, ARPC1B, MCRIP1, BDNF, CD151, SAE1, PARVA, WDFY1, NPEPPS, H1-4, LUM, STX7, GM2A, PLPBP, MLEC, LYPLA1, CYGB, HSPB6, HSPE1, ACAT1, PLA2G15, MRC2, CTSH, TBCE, NTN1, COX5A, NEDD8-MDP1, ATP6V1F, JPT1, NMB, GOLM2, PSMA4, AP3S1, UQCRC1, GANAB, VPS35
Column: ao4c05852_si_001.xlsx-CM_fraction_DDA-Supplemenraty_Data_1

Genes (560): ANKRD18A, SMG9, CLGN, EEF1D, ADH1B, CDC23, VWA5B2, MAPK14, ZNF844, ZNF526, PFDN6, GRAMD2B, BBS10, TMEM175, EHD2, PDRG1, MICOS10, SDHB, PACSIN3, CFAP46, HCFC1R1, AEBP1, GBP2, RNF10, KLHL34, GUSB, ANKRD10, ASIP, GATD1, ADIG, PSKH1, LIMS1, LAMB4, CLMP, CCDC68, ESAM, H1-2, ZBTB3, S100B, ISCU, ANKRD18B, CTDSPL, BOLA2B, AHCY, DYNC1I2, CCSER1, EEF1B2, CYB5R3, C19orf53, NOMO1, TAPT1, RAB30, RD3, PABIR1, IVD, STAT5A, SMPD4, DCN, PENK, MALSU1, HAUS5, GPR135, LSM6, DDB2, AK9, TIMM21, GJA10, ZNF219, LMF2, FJX1, DHX37, RPL36, GSPT1, SLC9A6, CLTA, TRAPPC2, FBXO27, CRACD, USP17L7, ZNF224, PTPN6, FAM107B, TTC19, TXLNA, FNDC4, SLC52A2, CLEC4M, VWCE, STARD13, MRPL46, SYNM, UBE2M, GSN, LIPE, CTTN, IL37, YARS2, RPAP2, DUS4L-BCAP29, UBE2NL, ANAPC11, TMEM126A, SHROOM2, PAQR7, CAST, CD59, HOMEZ, RPLP2, ZRANB2, ATAT1, KCNT2, PCDHB8, SP8, USP17L18, PRDM11, SLC38A12, COL6A2, USP17L27, DHTKD1, P2RX7, CES1, USP17L24, RPL21, TRERF1, MTCH2, DOK4, BCAS3, NEXMIF, PCTP, DHCR7, TOMM70, TREM1, CBFA2T2, PPARG, ZNG1C, NPFFR1, PLPPR3, APMAP, XRCC6, FUT8, SLIT3, DERL2, FECH, MRPS16, FCF1, ENSA, USP17L5, CDKL1, C8orf34, CD101, C19orf12, RIMS4, GPIHBP1, PACSIN2, OTULIN, GTF3C6, KCTD11, MOB1A, ALG12, MORC2, CLPTM1, THRSP, TBX10, RBP7, ACAD8, CNR1, TMEM26, GNL3, USP17L22, OR10Q1, STT3B, PGAP2, COX18, MAGOHB, FOXR2, ZNG1B, HAS1, ATP13A2, OBI1, CCDC144A, PSMD4, ZC3HAV1, USP17L26, ADH1C, EHD1, ALG1L2, HDX, GYG2, GNS, LGALS9, FRAT1, CFAP97, BAG6, CCDC127, USP17L21, ADIRF, USP17L20, CAVIN3, PRKAR2B, ZNF778, DLK1, USP17L11, OR51E1, PPP1R1B, SNX21, LIMS4, COL7A1, MRPS12, OXNAD1, NCOA5, BMERB1, NACC2, H1-4, RPS5, GOLGA3, CNKSR3, ADH1A, PNPLA4, GRB14, RFC4, CYP27A1, CENPA, SLC9D1, MPC2, LPIN1, PLEKHM1, SCARA3, USP17L28, MBOAT7, USP17L8, PCED1A, ECPAS, POLR2G, DENND2B, MAGEB10, EIF2S1, ATP5MC2, ARMH3, TMED3, MRPL28, PRRC2A, RPS10, PELP1, SMIM12, AOC3, CAV2, STEAP4, TMEM170B, H1-7, ACACB, PNPLA7, USP17L4, USP17L1, ST13, GPAM, RGS11, ATP6V1E1, USP17L10, AXL, ZSCAN23, WBP11, NOMO2, IGF2BP2, MCAM, CAND1, CYB5A, PDPR, PLK1, AKIRIN1, UBE2N, ACACA, APOLD1, TOMM5, USP17L19, BLVRA, FNDC1, WDR49, UBASH3B, PRR5, PRXL2A, FASN, SYNCRIP, HAUS3, EIF4B, USP17L25, COL6A1, ALDH3B2, ZNF467, TANK, PLEKHJ1, LEPR, EIF3F, GLRX, CLSTN2, KLF7, NMNAT1, EHD3, DDT, ATP5MF, STARD8, JAK2, ANKRD20A1, KBTBD11, HSPD1, CCDC93, MCCC1, PLCG1, TMED10, GTF2B, ARL17B, PLIN4, S100A4, SNX8, USP17L30, SELENOI, ZNF285, ADIPOR1, TMEM229B, ACSL1, MAP3K21, NKD1, RTP4, USP17L15, SLC25A32, PUS1, VAC14, ZBTB7A, COQ6, WBP1L, NSFL1C, AGTR1, ZNF81, BLTP1, PTRH1, ENOSF1, SLC44A5, SF3A3, OPA3, USP17L29, LYRM1, RBM18, CD36, MACC1, NMNAT3, RRAD, PSMB8, NEIL1, FAM171A1, ELAVL1, RMND5A, ARL17A, ZNF460, CFD, MXRA8, RGL3, RAVER1, DNAJC3, AKTIP, BTF3, ZNF501, RPS6KA2, GHRL, PRSS48, EMC8, SEMA6B, NUS1, CCT6B, CRYBA4, MOB1B, BTBD7, PGAP6, RPS23, MAN1A1, H1-3, RPS10-NUDT3, ZNG1A, USP17L3, ECM2, DNAJC9, ZKSCAN3, KLF3, MSMP, VPS4A, VEGFA, SELENON, CA3, CDS1, LOXL4, OGG1, NFE2L1, TAAR1, SLC20A1, FMR1, SPATA2L, ART1, DPH6, PNPLA3, SYT13, YWHAE, TM9SF4, ALG1, TRARG1, LUM, LGALS9B, PKDCC, GAN, ATG5, DOCK9, STAT5B, ACOT6, ZNF662, SBF2, SRSF9, MAGOH, TMEM229A, SEC62, VMO1, HIRA, HBA1, TET3, DLEU7, USP17L17, KY, SLC2A4, GGA1, PPP6R3, PAEP, AMDHD1, PHIP, ZSCAN9, TP53I11, DAPP1, SNF8, PNPLA2, PIGY, CEP295, LRRC75B, ZNF217, MRPL53, NBEAL1, HSPB6, SCRG1, CNOT1, RASD1, KDM4E, PDZRN3, IFNGR1, FLVCR1, ALDH8A1, TRIP6, ZKSCAN4, USP17L13, COX8A, ZSWIM1, MTDH, GPC5, CTCF, ZNF280C, FSTL3, IGBP1, PAIP2, GTF2H1, BBLN, COPB1, NT5DC2, DIDO1, PRIMPOL, BCAP29, LIMS3, MAP4, GLUL, OFD1, RBL1, SLC4A9, BBS12, RANBP2, MBD6, ADIPOQ, SYT8, PRKCSH, FKBP10, CNTLN, ATP2C2, C12orf75, PLIN1, CXCR5, USP17L2, USP32, PRR16, SLC25A37, RHOU, SPCS1, ARFGAP1, SLX9, SINHCAF, CIDEC, WDR64, ZNG1F, PAF1, FABP4, CNDP2, SDHD, BBX, ATG3, METTL25B, MBNL1, LGALS9C, UCMA, DNAJA3, EHD4, PLIN2, NDUFAF6, GBP7, BSPH1, RANGAP1, THEMIS, NOMO3, TTC9C, CAVIN2, PREP, USP17L12, FGF2, SNAPC5, LYRM7, KMT2A, GFPT2, RALGAPB, DR1, SEMA3F, ZNF689, CCT6A, LARP1, CHD2, EDAR, CAVIN1, OSBPL5, RETN, CYB5R5, CAV1, METRN, ZNG1E, ERCC2, BRINP3, TRPV2, TPRA1, ODR4, SUPT16H, LEP, GLTP, USO1, CMPK1, SEPTIN10, KIAA0825, MFNG, ZNF580, FASTKD1, H1-5, DCST1, C2CD4B, COL17A1
Column: ao4c05852_si_001.xlsx-The_Human_Protein_Atlas_search-Supplemenraty_Data_3

Paper: PMC11425921 (part 2 of 2)
